Paper: PMC6040584
Source: Rummagene, which extracts columns of genes from supplementary tables. Genes are given as human symbols even where the study used another organism, and not in the table's order.

Column: v1.xml-Table_1-Cell_marker_14
Genes (10): FLT1, EPHB2, ACTG2, EPHB4, TIE1, VWF, TEK, KDR, THBD, PTPRC

Column: v1.xml-Table_1-Inflammation_10
Genes (12): HIF1A, SGK1, NR4A1, ALOX5, ANGPT2, TGFB1, ACE, CAT, ANGPT1, VEGFA, PCNA, CD44

Column: v1.xml-Table_1-Unnamed_4
Genes (10): PTGS1, VCAM1, TBXAS1, CCL2, SELP, IL6, ICAM1, CXCL8, NOS3, PTGS2

Column: v1.xml-Table_1-Unnamed_6
Genes (12): MMP9, MMP2, TNC, FN1, SCEL, TNF, MMP14, SERPINE1, ITGA7, TIMP1, PPL, TIMP2

Column: v1.xml-Table_1-Unnamed_7
Genes (5): SERPINE1, MMP14, MMP2, TIMP1, MMP9
